Paper: PMC12230005 (part 3 of 7)
Gene lists read by software from the paper's tables and supplementary files (Rummagene). Names were converted to human gene symbols, whatever the organism studied; row order is not kept.

Column: Table3.xlsx-Dendritic_cells-names
Genes (2399): NDUFA3, TTYH3, SAR1A, BSDC1, FAM120A, DEK, MRPL52, CWC15, PPM1G, FOXO3, MRPL43, NAV1, SNRPD3, CHIC2, LRRK2, PTPN6, CST7, ARL2, MYCBP, ADISSP, SUCLG2, TSEN15, VTI1B, ADM, ATP5MG, SUMF2, PTRHD1, MYL12A, RPL5, RNASE2, ZFP36, PRDX3, NFE2L2, SLX9, TLN1, ERP44, PLEKHM2, LILRB1, FLYWCH2, GTF3A, LIN7A, WDR37, BCAP29, SMARCA5, CTNNB1, GRB2, DNAJC3, CUL3, PEPD, EXOC7, UQCRC1, SFT2D1, RNF144B, LSM5, HNRNPK, ATP5MC2, TMBIM4, TRAFD1, LSP1, ATP5PB, HMGN1, CTSZ, SAMHD1, SPCS2, HLA-DPB1, AGO2, PDCD6, CPNE1, CD63, DENND4C, EML4, FKBP2, DIAPH2, FDFT1, P2RY13, GNA13, RABAC1, IRF3, TMEM165, CD1D, GSDMD, PGS1, PSMB10, WDR74, GRHPR, SNX6, TMUB1, GLG1, POLR2G, PTS, RNF11, OAS3, UHMK1, AKNA, GNB2, DBNL, MYL12B, MAFB, MSRB1, CHURC1, TNF, LLPH, CSNK1E, NKG7, TNFAIP8, ATP5IF1, DSC2, TYROBP, KMT2E, LILRB4, BOLA3, SLC39A1, TMPO, CMPK1, COPZ1, JUN, EIF3G, BLVRA, SMAD3, CREG1, FBRS, ATOX1, IRF7, RNF149, IGSF6, CENPV, STX3, PHYKPL, PFDN1, SLC38A10, CAMTA1, SEC61B, HIF1A, UBAC1, RABGAP1L, CCT5, PPIA, CASP1, ANKRD28, MECP2, TAOK3, ROCK1, NUDT2, SKP1, CCDC50, PPIL4, XIAP, ATF5, SLC26A11, MRPS23, POLR2J, COPS6, MTCH2, WDR83OS, PSME1, TNIP2, ADIPOR1, ZMIZ2, FAM174C, INTS11, FAR1, DDX60L, UROD, ECH1, TMEM181, YME1L1, BANK1, PRMT2IP, ATP1B3, ARF6, RPL37, DHPS, KIAA0930, CUEDC2, ZFP36L2, PLXNC1, MXD1, MFSD1, BCL2L13, PTGES2, SQOR, JPT1, RTL8C, POLR2L, CD4, CD47, UTRN, SLCO4A1, VPS28, RASGRP2, GNAI2, DNAJC15, SMARCB1, CMTM7, GAPT, GAPVD1, THAP12, PSME3IP1, CHCHD2, USP8, RAB5A, RBM7, COPS8, GYG1, DIAPH1, BRI3BP, SS18L2, OSCAR, MAP3K20, PPP1R18, ELF1, PRDX2, UQCC3, DYNLT1, ELOB, SP140L, CEP95, PPT1, CFDP1, AFF4, ECHS1, USP48, MT-ND2, FOXP1, KLHL2, SSNA1, TMCO1, TMED9, TMEM147, PTK2B, CD46, RPS6KB2, WASHC3, MRPL41, MVD, MT-ND5, PSMD2, MX1, RANBP1, ATP5MK, CPVL, FCHSD2, RPL22L1, SEC24A, SOD2, COMMD1, ATP11C, MKRN1, CASP8, PA2G4, SLAMF1, CSNK1A1, CASP4, IL10RA, SZRD1, TMEM109, CYBB, ARHGAP26, GOLGB1, TIMM10, FUNDC2, KLF11, BAG1, CD2BP2, ATF3, DICER1, S100A9, TLR4, FAF1, SRGAP2B, OAZ1, PDAP1, POFUT2, ABRACL, CAMK1, SRSF11, SRA1, BORCS8, NAGA, ATM, PITHD1, TBC1D22A, LST1, DNMBP, FBXW5, ENY2, PFN1, CCDC107, TGFBI, NPM1, FUOM, RUFY1, SCP2, PTOV1, BZW1, CDK13, ITPA, ATP5F1E, SMIM3, SYAP1, FCGRT, MRPS12, TPI1, UBASH3B, ANKRD44, ARPC4, SH3BP1, DTX3L, ANKDD1A, STAT2, BSG, HTATIP2, ARID5B, PHF3, TNFRSF21, REC8, LIPA, VAMP5, RGL4, MYL9, AUP1, FBXO3, IER3, TMEM242, MRPL34, SF1, COX17, SNRPC, ESCO1, ZMAT2, EIF2S3, EIF1B, CD164, CMTM6, IDH1, PNP, ATG2A, JAK2, UBALD2, ARHGAP1, DEF8, RFTN1, FYN, MTMR3, UQCRC2, POLR1D, NEIL1, DESI1, TUBA1B, ARID4A, CBFB, BCOR, MRTO4, ATP5MC1, DHRS9, GTF2H5, DPM3, PSMB9, TCN2, TRABD, LMO2, SSR3, THBS1, EEF1B2, RCN2, SLC25A36, PAXX, CDK5RAP3, GSN, EPB41L3, CCDC186, SF3B2, VPS13C, NPTN, LGALS9, C9orf72, IFITM1, PLXND1, C8orf82, RAB27A, IFI6, TUBB4B, ACAP2, BTN3A2, SH3GL1, RNPS1, CLEC7A, EIF1AX, PSMB4, UTS2, OSTC, TREML1, CSF2RA, RER1, FCGR3A, CYBC1, FLT3, TNFRSF10A, EFR3A, MPRIP, ANKRD13A, CD79B, TRADD, APOBEC3G, KBTBD2, AKIRIN1, TRIM25, CCT3, ZFX, DCK, SYNGR2, LSM14A, CCDC91, DPYD, CEBPZOS, MOB2, NDUFA12, NECTIN2, STX8, CEACAM4, PHKB, PML, CALHM6, MREG, ATP5ME, SLC38A1, ANO6, MAP1LC3A, CXCL1, PSMD12, LAGE3, TADA2B, CD80, BLVRB, NCOA1, CSGALNACT2, TOP1, PRMT2, PLD3, ADPGK, DOCK8, HSP90AA1, DDIT3, WASHC2A, SMIM20, RPL36AL, HIKESHI, IRAK3, PRPS1, NCF4, HLA-DMA, CELF1, MTPN, IL2RG, UBL7, SKI, PELI1, TRAF3IP3, NIPSNAP3A, LARP4B, CNIH4, DRAP1, CCS, ITGB2, PDCD2, HEBP1, IFIT5, MAPKAP1, DNPH1, MCTP2, P2RX4, CHCHD5, DDX3Y, NDUFA11, SLC2A6, FLII, RTCB, PCSK7, CUL1, SLC6A6, COPB2, YWHAE, SAV1, CYRIB, CLIC1, RICTOR, CXCL9, CD55, HIGD2A, PGM2, NDUFS5, RALA, PSMA5, DNPEP, RAN, SNX9, PSMA2, FAM76B, PTPRA, ZNF503, GCC2, RNPEPL1, PRMT1, IER5L, NRGN, HHEX, EPC1, ELOC, CD82, NR4A1, AOAH, HPCAL1, CSF1R, UCP2, TALDO1, CYP1B1, SKAP2, MRPL10, TNFAIP2, STAM, CD33, HLA-DMB, ASGR1, NDUFB7, MYO1G, SRSF9, SF3B5, FAM89B, C6orf62, BRD4, SLC9D1, RPAP3, IKZF5, ATXN1, G6PC3, CUX1, CBR1, DNAJA1, EHD4, STX1A, TBC1D15, RPL26L1, HPS3, DCXR, EIF3H, SERPINB1, AGPAT3, TIMP1, TMEM176B, RAB10, IFNGR1, THEMIS2, CYRIA, LMAN2, METTL23, CNPY3, PRRC2C, ALDH16A1, APOL3, IFIT2, THBD, COX8A, UBA1, TMEM70, PMVK, MEF2D, PLP2, MIEN1, TSR3, SEMA4A, CLEC12A, FKBP3, SMIM26, MT-ATP6, GADD45GIP1, ITGAV, EIF2AK1, MSRB2, STOM, REPIN1, NFAT5, NIT2, UBE2L3, HLA-DQA1, RTRAF, COX14, ENO1, PHLDA2, SFXN1, MVP, ZSWIM7, MICOS10, ASB8, G0S2, CX3CR1, IL32, DOK2, APOBEC3C, APLP2, PLEK, PSMB1, ITPKB, EAF2, UBTF, DUSP1, RANBP2, SESN2, ARID1B, POLR2A, IVNS1ABP, HNRNPA0, SELL, ZDHHC20, JOSD1, IFI30, NUP98, ISG15, MYOF, PRELID1, RTN4, SLA, NDUFS6, HNRNPAB, MOB1A, GPR183, RBBP4, EFHD2, SLC27A3, ITGA2B, RNF181, SSH2, PPP2R2D, APBB1IP, SELENOK, PIGX, MRPL11, MEF2A, OLA1, NRDC, HLA-F, ISCU, PRCP, DOK3, UBE2D3, VPS35, PPP1R14B, MMP9, COX6C, GABARAP, DDT, SERINC1, TMEM18, SELENOF, SERPINB6, PDIA6, IFNGR2, NELFE, CYCS, POLE4, PPP1CA, RPS15A, MEX3C, GLRX, UQCC5, NDUFB4, ASPH, TMC8, CTSH, NDUFAF2, SLC3A2, VDAC1, EIF4E, PAFAH1B2, MS4A4A, PARL, TUT4, HNRNPA3, IFIT3, CSF3R, RIOK3, TBC1D9B, SPECC1, PSMC1, RAB7A, SQSTM1, SRSF10, TRIM28, ACLY, TIMM8B, KLRC2, EXOSC1, FAM20A, CCDC124, TMEM259, BCL6, ACOT9, MICOS13, PRDX1, RHOA, ACAA2, GZMA, KLRF1, MTF1, COMTD1, CLEC2B, SVIP, CACUL1, NDUFS7, NDUFB10, ATP5PF, HLA-B, CALM1, PHB1, TAB2, MEI1, GMIP, ZBTB43, N4BP2L1, TMEM219, KPNB1, RCOR1, NICOL1, RAE1, UTY, ANAPC16, OAS1, GCA, NAA38, ITGAE, CBX1, STUB1, CD83, ANXA2, TRAPPC6A, MRPL48, CPPED1, TPM3, SETD1B, APMAP, GID8, HSPA8, CYB5A, SOS2, GOLGA8B, MGST1, EIF4G1, ARRB1, LARP1, RAB1A, ID2, IDO1, SOCS1, HNMT, TAP1, ARHGEF6, NDUFV2, HNRNPH1, UBXN1, ID1, ANXA4, CCDC25, RFLNB, MPC1, STMP1, GPAT3, COX20, SERPINB9, GLIPR2, CFP, ZDHHC24, USP34, AREG, DYNC1LI1, CDK2AP2, PDHB, RLF, CST3, TUFM, PDK4, MGMT, S100A10, TMX1, ERAP2, CHMP1B, BST1, IFT25, PGAM1, GNAI3, MARCHF1, AKR7A2, DYNLL1, CAPNS1, NUP54, NAPA, GMPS, BCL7C, MRPL27, SNRPF, DPP3, CREBRF, COA4, CAPG, APOL2, SUMO2, RPLP0, SLAMF7, CPNE3, HPS1, PSMB3, ECHDC1, COMMD8, MARCO, APOL1, TIPARP, HCK, RNF103, ESD, SKIC8, GSTO1, UQCC2, NPC2, NOL8, NCSTN, ZFAND2B, COMMD10, PPP4R2, CIMAP1B, PSMB5, DOCK2, ATP5F1C, RNASE6, MLF2, CYP4F3, PSMB2, MPEG1, GTPBP4, KXD1, OAZ2, ULK1, ABCA1, SNX10, CDA, TWF2, TUBA1A, GLT1D1, THUMPD3, CSTB, RING1, SAMD1, CLNS1A, HLA-DQA2, PIN4, COX7A2, SRPRA, TMEM126B, LYL1, TPM4, C19orf53, GATAD2A, CEP15, RASSF2, MICU1, KLF4, CMAS, RHOG, VEZF1, NAA30, RASSF4, MAFG, BTG1, PSMC5, RASSF3, MRPL14, LYN, DYNC1I2, CCL19, GIMAP4, NDUFA10, EPRS1, MMP25, TMT1A, REEP3, MBD2, MRPS7, SPOCK2, MESD, DYNLRB1, MPV17, HSPA9, TMEM141, TNFRSF10D, CARD19, CZIB, MDH1, WIPI2, CHID1, VMA22, PDIA3, SLC37A3, VMA21, OGFRL1, SPINT2, GGCT, ABI3, FAM204A, RCSD1, NDUFA6, TENT5A, HERPUD1, RAB29, GSTM3, OCEL1, ITPR2, CHD1, AIP, ATP2B4, OSTF1, ADCY7, CHD7, PABPC4, PI4K2A, TMEM123, CMTM5, AGFG1, CYC1, CHCHD10, IER5, PER2, GPX4, CCND3, LZIC, TMEM126A, MAP1LC3B, ANP32E, SET, SECTM1, GAS7, MAP3K8, CSF1, HAMP, SLC7A7, MAPK6, SEC11A, MRPL57, ZNF394, GNG5, RPA3, OSBP, SRP9, OAS2, PAPSS1, IER2, TRMT112, STIM2, DENND6A, MAZ, PLXDC2, CTNNBIP1, ANXA5, PITPNA, ATP13A3, RPS27L, PLGRKT, CHMP5, SAP18, RBM38, NMI, BRD1, CSTA, DYNC1LI2, COA6, SLC25A37, PLCG2, GSAP, BRAF, SATB1, CLPP, HLA-DOB, CREBBP, ADAM10, KTN1, PTGER4, NADK, GZMH, ARPC3, PITPNC1, SEPTIN1, PRR13, NDUFAB1, MAPK1, ERH, ZNF511, HOXA5, ZBP1, EIF2A, PRDX5, IL1R2, CTNNA1, HSD17B4, CEBPB, SPPL2A, MTHFD2, IP6K1, COLGALT1, SLC25A1, GTF2A2, PSME4, PRF1, FURIN, MYCBP2, SLIRP, GNPDA1, PDCD6IP, SFT2D2, ATRAID, CAPN7, PLIN2, CSF2RB, TMEM230, SGK1, FCER1G, RHOU, DHRS4L2, PARVG, WDR43, TSPAN33, RNF213, CMPK2, PYCARD, PTBP1, PUF60, PSAP, APRT, IL13RA1, ZFAND2A, TYW3, TSPYL2, ATG3, CCDC90B, UBE2F, APOL6, LAP3, CMC1, MTLN, EPB41, PLEKHO1, MSN, TPGS1, ARRDC1, GTF2E2, M6PR, CERT1, RC3H1, TP53I3, GALNT2, TMEM258, MRPL51, HSPD1, RAP1B, DCTPP1, FGD2, EPS15, DDX46, SRSF4, AP1G1, HADHA, DPH3, CTSD, RASA2, PPBP, MAN1A1, TRIM22, FAM111A, LCP1, ATP11A, GRN, ATP5MF, PTPN22, DPYSL2, PRKAR1A, HDAC4, SHTN1, MKNK2, S100A12, FYB1, WDR46, GASK1B, PF4, CTSS, ENSA, ARPC2, RXRA, SNF8, PSMD4, GAB2, LY86, CLU, SURF4, FNIP1, JUNB, TNRC6B, LRRFIP1, SNRPD2, IDH2, PNKD, LAMTOR4, YIF1A, RUNX1, DENR, CDS2, LITAF, GNG11, ARHGAP9, GRPEL1, CLEC4A, HMGA1, CDKN1A, GNS, NDUFA2, IFI16, MGST3, RHOC, H1-2, KLF10, ITGAL, CHPT1, STX10, GTPBP6, SKAP1, DCPS, PARP14, COX7C, OST4, NAPRT, VAMP8, NRIP3, RRAS, ZEB1, SNX27, NBDY, PPIG, TMEM14B, DGCR6L, SEC62, FLVCR2, HEBP2, SULT1B1, UBE2S, TNFRSF1A, UBE2D1, BAX, ANXA6, ANAPC11, METTL9, PDCD5, STAT3, CTDSPL2, HLA-DPA1, MPP1, CMTM2, MRPS6, PARP1, KHDRBS1, OSGEP, MGAM, DNAJC25, NCOR2, GOLGA4, ITM2B, SLC66A3, GALK1, ACP1, MAP4K4, GUCD1, SLC7A5, ERCC1, CHMP2A, TXNRD2, CEBPG, NAA10, SSRP1, DUSP6, COA3, IFITM2, ACADVL, PILRA, NSMCE1, RPRD1B, PREX1, SLC24A4, SH3BP2, EDF1, TRIM14, C12orf75, SDHD, ATXN10, HMGB3, NDUFV3, TIFA, DNAJC10, P2RY1, ATP5F1B, LYRM4, SULF2, TLE5, POLR2I, LAMTOR1, CDK11A, HNRNPR, ATP5F1A, PSMC4, C3AR1, DCTN1, TNFRSF1B, LAIR2, ARHGAP30, IRF1, NDUFS4, TMEM176A, LARS1, IMPA2, ISCA1, PPCS, POU2F2, SNRNP25, CD177, PTGES3, TMEM9B, SSBP4, STIM1, NDUFB6, MAP2K3, KRTCAP2, SRPK2, TLE1, CLEC4D, MRPS34, VRK2, PAK2, TSC22D3, NLRC5, RPL32, VCL, BST2, CTBS, TBCA, PPP1CC, AAMP, KLHL24, KAT6A, EMC3, APEX1, SPTLC2, IL27RA, FOSL2, PLXNB2, PDLIM7, PAIP1, SPRY2, GRK3, C1orf56, RCBTB2, DUSP22, TNRC6A, ETHE1, SDC2, LPP, S100P, ACAA1, ORMDL2, FIS1, TBC1D10C, HMGB2, CCZ1B, PSME2, LPIN2, CMIP, RB1CC1, STARD7, IQSEC1, NARF, NXT1, TPP1, CDYL, RIPK2, PTMA, CUTA, RWDD4, SLC31A2, FAM50A, PPA1, RAP2A, PHF5A, CARS2, SPAG7, RAB20, RNF141, CSNK2B, HERC5, MEF2C, NAXE, CFLAR, IMPDH1, RAB8B, ALOX5, ATP2B1, COMT, CPD, RB1, SEC61G, EDN1, ATP6V1D, TBXAS1, COX5B, PFKFB3, STAT1, SUMO3, PTPRC, SEPTIN9, SDHC, YWHAB, HDAC9, PIK3IP1, UBQLN1, SPCS1, PTBP3, C1orf162, JOSD2, MAP3K11, ARL6IP1, MRPL3, SIPA1L2, TMOD3, ANXA3, TPR, RIPOR2, IL15, SNIP1, YTHDF1, OPTN, RAB13, GHITM, DPY30, HIGD1A, EIF4E2, PFKFB2, IRAK1, CTDSP2, RNASET2, ALPL, PIEZO1, CAPZA1, PGLS, RSL24D1, HSPE1, ETFB, HP1BP3, TAX1BP1, GBP1, C12orf57, SH2B3, SDHB, WDR11, HBEGF, ARG1, TLK2, VNN2, GTF3C6, PTPN2, MNDA, VPS26A, NPL, KDM5B, C1QBP, MRPL12, DAPP1, CD74, NDUFS8, COA5, TENT2, DCP1A, DUSP12, DPP7, CD14, PKN1, TPST1, SYNE2, TRAF1, R3HDM2, PLAC8, MCRIP1, IFITM3, DGUOK, KDM1B, UBAP1, FDPS, AGPAT2, ERI3, NUP58, PRKDC, RUFY3, PAK1, CRTC3, USP47, RAP2B, ATP6V1A, EFTUD2, MRPL40, MYDGF, HDDC2, ACTN4, PSMA4, CCM2, IL15RA, NDUFB11, MICAL1, ETV6, IL1RAP, GAPDH, AURKAIP1, ATP5PO, CARD16, LYST, CNDP2, CRIP1, WDR77, DNAJC8, GNB5, H2AJ, RNF111, HLA-DRA, CD59, ADD3, REEP5, SRM, SMC1A, ARHGAP27, CNOT9, CCR1, NEDD8, KYNU, TXNDC12, GABARAPL1, EIF2S2, TNNT1, CD38, ELP5, MED23, HSD17B11, UFC1, PLEKHJ1, ITCH, KDELR1, DUSP23, AKAP13, SEC31A, PIK3AP1, DBI, SCARB2, NT5C, CCNG2, VPS37B, CDC26, C11orf96, SMCHD1, TMEM41B, TM9SF2, SRRM2, SMAD7, TLE4, FOXN3, HCFC1R1, CSK, FKBP5, OLFM4, TUBA1C, NAGK, FOXN2, TMEM131, YTHDC1, BCCIP, MIDEAS, TMEM248, NME1, HINT2, AHNAK, KCTD20, ZNHIT1, RAB21, RGS19, CR1, MRPS35, GLIPR1, RAB8A, MRPS18C, DERA, GATAD2B, ADAR, R3HDM4, PLAAT4, TIMMDC1, TMSB4X, MRPL28, LSM7, RPL30, ZNF292, UQCRQ, LY6E, RPS6KA4, NAAA, VSIR, LMF2, CHLSN, NAA16, ARPC1B, PARP10, EMC10, EAF1, MRPL23, PLCB2, TGOLN2, ARPC5L, GLUD1, HLA-E, MT1X, COX6A1, DRAM2, USP22, TIMM50, LILRA1, MCM5, NIBAN1, SLC25A11, CTSC, TRA2B, LAMTOR2, RNASEH2B, CREBL2, MRPS14, GIT1, CISD2, PSMC3, CKLF, CSRNP1, UBE2H, CD69, VOPP1, GK, PPM1A, BLOC1S1, ATG16L2, RBMS1, MAPKAPK2, APEH, NIPBL, ITGAX, MPG, SSU72, GSR, CAT, PRNP, LSM6, BLTP3B, RAD23B, GOLT1B, MVB12A, UVRAG, TBC1D5, AP2A1, RGPD5, CHMP2B, ARPC5, TASOR, ARMC10, PSENEN, RFX2, DECR1, ATP5F1D, OSTM1, AHCYL1, FKBP1A, ERP29, SMIM14, SYNJ1, SRP54, ANKRD22, PIK3CG, TPT1, EIF3K, NUDT22, NARS1, ITGB1BP1, GBP2, SMOX, PFKL, ARF3, CORO1A, KLRD1, CNTLN, WNK1, XAF1, PIN1, DDX24, BABAM2, PPM1M, WBP1L, MRPL20, CNOT1, TSPO, CHCHD7, PGP, B3GAT3, MT-ND4, IFI44L, MGST2, QSOX1, CCT8, H2AZ2, PACS1, ORAI1, ARL16, SMN1, TSTD1, AQP9, PAIP2, USP9X, POMP, SLC2A3, BCL2, DUT, NSMCE4A, STK11, SUSD1, COX7B, RILPL2, MYO1F, BABAM1, TRAPPC1, SESN1, GPR65, SHISA5, EVL, RAB22A, GBP4, LY75, MRPL54, PRDX4, ZNF787, SELENOH, SMIM7, PHACTR2, GMPR2, ZDHHC19, GNB1, BPI, DNAJC2, TRAPPC2L, ST3GAL5, TXNDC17, HTATSF1, SSBP1, MS4A6A, ALG13, LRRC25, CALM2, POLR3GL, PUM1, BTAF1, NUB1, ATP5PD, SRSF7, MED13, SURF1, ABHD17A, ADAP2, CSNK1D, SMIM13, EIF4EBP2, GZMB, IST1, NUCB1, CXCL10, PSMA1, MRPL21, LGALS1, PNPLA8, NQO2, PFDN6, ZNRD2, TAF10, STAC3, MPLKIP, PJA2, ACTR3, S100A4, USP15, ETF1, YPEL5, ALDH2, DOCK11, RSRC2, MT-CYB, FGR, LYPLA1, ORMDL1, RALB, GNA12, MLEC, FUS, STXBP2, ARRDC3, RFXANK, LAMP3, RABGEF1, SLC8A1, HDAC1, MMP8, HNRNPDL, CD40, ATP5MC3, COMMD7, USO1, DEDD2, PDE4D, TMBIM6, C5orf15, HMGB1, SPN, JAK1, TLE3, TOMM22, ELL2, VPS29, RNF115, RSRC1, DOCK5, ANKRD11, AAK1, UBE2B, TMEM205, NDUFV1, LEPROT, GNAS, BCL2L11, RYK, TYMP, SUCLG1, CCNL1, NAMPT, PANX2, TRMT6, FBXO9, NUCLEOLIN, ACAT2, SLC71A2, SAMD9L, RAP1GDS1, VCP, STAG2, EID1, MZT2A, RABL6, PIP4K2A, GPS1, TIMM17B, RPN1, GBP5, PTPN18, PPFIBP2, PSMB8, RNASEH2C, SH3KBP1, HSH2D, TMEM59, DAD1, STK32C, MRPS33, G6PD, ARL6IP5, LMO4, FGL2, ITGB7, ARHGEF3, ISG20, SUB1, AIF1, CD2, PRKCB, PHF12, CLEC2D, HDHD5, CXCL16, RAB31, BANF1, RPS3, HCST, AP2S1, PPP2R1A, SNRPE, RGS18, AKR1A1, NUDT1, PCNX1, B2M, NUCKS1, IDH3G, TMEM14C, ATP6V0A1, BRWD1, PXN, CDC50A, COX6B1, DOT1L, URM1, ACO2, METTL5, PHLDA1, RIN3, CIAO2B, MRPS16, RPS4Y1, ZBED11, SLC16A7, ERGIC1, TAPBP, TRAF3IP2, JDP2, U2AF2, LILRA5, GCH1, MS4A7, CD300A, PIH1D1, NDUFB3, AHR, ZNF385A, SRSF3, PHC2, REX1BD, DUS1L, SIGLEC10, ARAP2, RGS1, CISD3, ADNP2, ARID3B, DDX18, CDC42SE2, TFEC, EP300, PPP1R7, RSU1, STK38, MPND, TUBB, HMGN3, G3BP1, HBB, CCDC88A, FLNA, ATG12, IL6ST, ANAPC15, CENPX, GNAQ, MCUB, SNX2, NAP1L4, DMXL2, MRPS21, PRKACA, CAP1, IL18R1, PTP4A2, ICAM3, RPS3A, JAZF1, MBP, UBE2L6, NACC2, TMSB10, OGDH, BBLN, ARLN, NRIP1, HOPX, DDX17, IRF2, CALM3, PARP9, FEM1C, TMEM170B, SLC25A24, SMDT1, STAT6, CDKN2D, VPS41, ST13, SGK3, TGFBR2, NUDT16, NDUFB5, EMP3, CHCHD3, HSBP1, MAX, SETD2, VBP1, ATG4B, ITGA5, CHMP4A, APH1A, CIAO2A, KMT2C, WAS, IFI27L2, PPP1R9B, PLPBP, UBL5, PMAIP1, TMEM208, CYTIP, GABPB1, MACO1, RNF130, COXFA4, DNASE2, BLTP3A, RHOBTB3, BTK, RPS6, PRAM1, HBA1, SMCO4, ARPP19, RGS10, SMIM30, CYFIP1, RPS6KB1, POLR2F, HSPA4, PAG1, H2AZ1, NASP, CDKN1C, PGK1, CANX, SELENOW, FMNL1, STX7, MIS18BP1, LSM3, RBCK1, TOB1, MTIF3, ITGA4, PSMB7, FKBP11, MAP3K1, TFDP1, SLC25A5, LYAR, TMEM243, RNPEP, VAPA, PARK7, GSTK1, RBX1, CD52, RGS2, FBXO6, HLA-DRB5, CALR, ANTKMT, ATP6V1C1, IL18, POLR2E, MDH2, NEDD4L, RPS10, ANXA2R, CLIC4, DCAF7, IAH1, PLK3, HRH2, UNC93B1, MYADM, DNAJC7, AK2, CEBPA, HEXIM1, IRS2, SNX17, DNTTIP2, PIKFYVE, NLRP3, FAAP20, HSPA5, CD68, ATP11B, RFK, FRG1, POLR2K, LAPTM5, CNP, ARL3, PHPT1, CAST, FGFBP2, CD86, RNF10, SLC25A39, CCL5, PTMS, RBL2, CLTA, COPS7A, CLDND1, STING1, CA4, LILRB2, SELPLG, TAP2, CHCHD1, HLA-A, IL7R, SRI, CCNH, LCN2, UROS, BOP1, STK4, LTA4H, NINJ1, IL1R1, VCAN, TBCB, TXN, VKORC1, RHBDD2, CD84, SNRPG, GFUS, SRGAP2, HAPSTR1, KCTD12, THAP4, LGALS2, SEMA6B, XRCC5, THOC7, PDE4A, CCT7, PGLYRP1, IRF9, MIF, CD302, SND1, PSMA7, ATP1A1, SEPTIN6, GABARAPL2, PPP1R11, LSM10, CCL4, PIK3R1, SSB, ADIPOR2, TPD52L2, IARS2, ALOX5AP, NDUFB2, EIPR1, FCGR1A, CLIC3, CTR9, SVIL, CEMIP2, BOD1L1, CXCL3, FIBP, RAB11FIP1, PSMC2, ARPC1A, EIF4EBP1, ABL1, PCBP2, AP1S2, HNRNPL, MED29, NSD1, KDM2A, RABGGTA, TIMM13, KIAA0232, B3GNT5, H2AC25, XRCC6, AATF, RBM14, PEA15, UQCR11, CCT6A, CD300E, CCZ1, KDM3A, TNPO1, ADI1, NHP2, SYK, CALCOCO1, IFI35, LSM2, AP2M1, FCN1, RSAD2, RASGEF1B, LY96, TAF15, RPS27, SYNJ2, ZNF721, S100A11, CYSTM1, TTC1, PPP3CB, FRAT2, CAPN1, MX2, MRPL36, CYLD, FAM162A, RBIS, CD44, ATP6V0E1, RAP1A, CD36, CSRP1, ACSL3, TAOK1, NDUFA1, MARCKSL1, CDK6, LRCH4, FPR1, TMEM179B, SERPINA1, CXCL8, COMMD9, MXRA7, CDADC1, AP2B1, COMMD3, MKLN1, UCHL3, HCLS1, XPO1, TMEM160, ME2, PDCL3, COPS9, TNFSF10, PHF20L1, STK17A, EIF2AK2, RAC1, ETFA, AP1S1, MCTS1, TNFSF13B, CLSTN1, STX11, HBA2, DEF6, LSM4, DTYMK, RNF145, DDX39B, SERF2, NDUFA13, FBP1, CD81, ARL6IP4, NCF2, GJB6, SREK1, UQCR10, SELENOS, USP12, GNA15, RARA, TLR2, TMEM256, SCIMP, HEXD, FAS, BAG6, CCNK, SNRPB2, S100A6, HAGH, ACTR2, MFF, NOP53, LYZ, DLGAP4, EIF2AK3, SLC2A1, MRPS15, SIPA1, PSMD8, COMMD4, ADSS2, IQGAP2, JARID2, GLOD4, LPCAT2, TDG, TSLIG1, DYSF, RNF220, H4C3, LTF, SERPING1, ARFGEF2, NBN, ADGRG3, LGALS3, NDUFB1, SNAPIN, TOR1AIP2, PLAUR, RALBP1, SLC39A8, CYTH4, ECI1, GSTP1, DHRS3, MED26, PLAAT3, SUGT1, PPM1F, ARHGEF1, ROMO1, APPL1, GLUL, GRK5, EHBP1L1, HACD4, MAP3K13, SLC16A3, A1BG, ATRX, CYB561D2, BIN1, CHST11, SON, SAMSN1, CALCOCO2, COG3, COPE, KGD4, ARIH1, SLCO3A1, FLI1, MEGF9, HOOK3, TRIM44, PLSCR1, MBIP, PNRC1, RNH1, TINF2, MAPK8IP3, CTBP1, CAPN2, TOM1, PCMTD1, CYB5R4, ARID1A, KDM6B, CCNL2, DUSP3, NDUFAF3, HSP90AB1, UBE2E2, MEA1, PSMD11, NCF1, RABIF, CCDC71L, MITD1, QKI, RMDN1, LMTK2, EBI3, SIDT2, GNB4, JAML, CTSB, TXNL4A, SMAP2, ADA2, BECN1, ATP5MJ, SNRPD1, TMEM167A, BACH1, MT1E, HAX1, HNRNPA2B1, BAZ1A, RAB11A, TAPT1, SEM1, TADA3, CARD8, UBE2I, PECAM1, MYD88, ARID5A, GART, WARS1, CYBA, HSPB1, PSMB6, CTDNEP1, SH3BGRL, SMAP1, WASF2, MRPS11, RPS26, GDI2, TRAPPC3, HAPLN3, ADK, CLPTM1, ZCRB1, CHKA, TXN2, S100A8, GADD45B, FNBP4, CHD2, EEA1, HSD17B10, IRF8, GMEB2, CCDC167, DHX36, STOML2, CORO1B, TMED5, CXCR4, GARRE1, MNT, POP5, SRSF2, RALY, BIN2, SP110, PPP1R10, HP, MAGED2, FOLR3, PPP1CB, SINHCAF, TREM1, NDUFB8, SPG21, EPSTI1, IDS, MAP4, RAD23A, TPMT, TUBA4A, NUCB2, BCKDK, NDUFAF8, GFER, CFD, ATF4, COX5A, RBM8A, UBE2E1, MS4A1, UGP2, GOLM2, PTPN7, DUSP2, NUDT5, HLA-DRB1, UQCRFS1, ATP6V0B, IMMT, LRRFIP2, UPP1, TBL1XR1

Column: Table3.xlsx-Erythroid_precursors-names
Genes (977): FCGR2A, RNMT, PPP1R15A, POLR2B, IFIT1B, SF3B1, ST13, DDX5, SREK1, PRMT2, YTHDC1, EIF3A, EIF1AX, RPS2, MPP1, MEF2C, ZNF791, WBP2, PRP4K, PCBP1, MYL4, CNPY2, SDF2L1, DYNLL1, PABPC4, NFE2, NCOA4, CLIP1, TTC19, PSMB9, SLC3A2, PF4, CORO7, UBC, RBBP4, ANKRD9, RSRC2, SLC38A2, DDHD1, CST3, NCKAP1L, ATP5F1E, YWHAB, NME4, SPG7, HIF1A, HNRNPA1, U2SURP, PPP1R14A, ARAP2, TALDO1, FBXO7, PARP1, RPL27, CR1L, HNRNPA3, MXI1, ITM2C, MAP2K3, ELF1, PPM1A, C9orf78, PSME2, PPP1R10, CLINT1, HBA2, DDX17, RAP1GAP, RPL14, KPNB1, TCP11L2, BTG2, SSBP1, RAP1B, RMND5A, LGALS1, HLA-DRA, ERGIC2, SRSF9, WDR45, PINK1, LY6E, KMT2E, RPS28, CCNL1, CCDC69, USP3, EEF1B2, ELOB, ARHGAP15, EIF5B, DOCK8, STK17B, LAPTM5, SRRM1, EIF4A2, EMP3, MYL9, MT-CO1, TYMP, FAXDC2, ASH1L, UBE2G2, NKTR, FBXO6, XBP1, BST2, CTSS, ATP5MC1, HAGH, RPS24, HSP90AB1, NCOA3, ARID5B, GPRIN3, HNRNPC, SRPRA, AAK1, RPS29, MAP1LC3B, HNRNPK, MIS18BP1, RSF1, SF1, TACC1, ETS1, GYPC, PDE4B, CTSB, TRA2B, PUM1, TAOK3, RPS20, H1-0, CALM3, SLC25A39, LAMTOR5, OST4, GPATCH8, MYL6, NEMF, PTPN2, WAS, CFLAR, SEC61A1, S100A11, ARPC5L, BNIP3L, CCDC50, FAM107B, SLC66A2, EIF3F, UBE2H, ATP2B1, ANP32B, HBM, ILK, DDX6, TMBIM4, MYL12A, MT-ND6, N4BP2L2, BAG1, ATP5MC2, RPS27A, IFI6, SHFL, CYB5R3, DBI, RPS26, SP100, SCPEP1, RPL29, ATF4, VMP1, IRF1, MAF1, DYNC1H1, UQCR10, B2M, CMTM5, RBM5, ARID4B, HCLS1, ATP5F1B, TERF2IP, GABARAPL1, PTBP1, NSD3, PTMA, ATF5, RILP, EHD4, PSMB8, MTDH, H2AJ, HK1, MZT2A, ZBP1, WNK1, TCF25, TUBB2A, PRKDC, ARL6IP4, ESCO1, SLC1A5, TRIM58, SELENBP1, TRIB1, RIOK3, ERAP2, IRF9, SPTBN1, TBC1D10C, KDM5A, RPL11, CASP8, FTL, PRMT1, NSD1, PPP1CB, FOSB, TM9SF3, HSPA8, SP110, MKRN1, RAN, FOXN3, SMARCB1, PNPT1, HERC5, MAN1A1, MICAL2, DHX36, PRKAR2B, GTF3A, CD52, SAMD9L, MBD2, GFUS, TAPBP, RBM33, IFI44L, RNF11, BSG, NFIX, GLS, MRPL51, SSR3, DNAJB11, SNCA, IL2RG, CCDC85B, CYFIP2, SPATS2, CDC34, RACK1, CD37, KTN1, SYNE2, SPCS3, RNF213, IFI16, TREML1, CD151, NCF1, PNISR, ANKRD11, H1-2, CD44, FBXW7, RPS25, PKM, PARP9, PITHD1, CNOT6L, WARS1, RAB2B, FCER1G, HIGD2A, CRELD2, SESN3, TOP1, SRP54, FOS, CREG1, ST6GALNAC4, MMRN1, MOB1A, SEC11C, TMED5, SLTM, SRSF11, TMEM123, ERP29, HLA-DQA1, NDUFB7, HDGF, SLC6A8, TTC3, EIF3E, EIF4A1, GSDMD, AQP3, ANAPC16, RPS5, RPL22, KDM2A, SEPTIN6, CNOT7, PRRC2B, AKR7A2, COBLL1, ACBD3, BLVRB, SRPRB, AP3B1, CLIC2, SNRNP200, HBG2, TESC, NECAP1, MBNL3, ALAS2, PF4V1, ZER1, ROGDI, TMSB10, GBP5, SLC4A1, CD48, HLA-DPA1, SLC40A1, SYTL1, HMGB2, MACF1, EML4, NME1, MYL12B, MX1, AP2S1, HLA-DRB5, STK4, MT-ND3, G3BP1, S100A8, ESAM, CD81, PAIP2, LMAN1, DOCK10, VTI1B, TFDP1, TUBB1, HSH2D, HBQ1, TXNDC11, LRRFIP1, RPL15, CANX, RNF126, CLK1, LAMTOR1, SRRD, MED6, UBE2O, ORMDL1, BBLN, ZNF706, PPP2R5C, ABTB1, ACTR2, PLEKHJ1, SAMHD1, CXCR4, AHNAK, USP8, RNF10, JUNB, RPS16, PDZK1IP1, FERMT3, HMGN3, RB1CC1, FKBP8, MLLT6, ACP1, GP9, MGMT, UBE2B, NGLY1, TGFB1I1, LSM7, RNASEH2B, DDX18, EPSTI1, PTPN1, NPL, LAMTOR4, EIF4G2, CYRIB, RPL3, SMCHD1, PPIA, HBB, CISD2, ANKRD28, ANKRD12, SLC25A38, NFATC2IP, ZRANB2, S100A9, PTPN7, SEC62, NPRL3, FURIN, AP2M1, TSPAN5, HNRNPU, MT-CO2, PHF3, DDX21, SPN, PRDM1, TLE4, CD53, YPEL3, MPC2, RPL5, OGT, THBS1, HBD, HAPSTR1, EWSR1, VPS4B, ANKRD10, SELL, UFM1, TANGO2, AMD1, MIMS2, UBL5, HNRNPA2B1, EIF1AY, RPL36, HEMGN, SCAF11, CLEC1B, METTL9, MOSPD1, RBM26, RAD23A, POU2AF1, TMEM165, RPL18A, RIC3, CCNI, BTF3, RPS19, GNG11, NOLC1, PPP1R2, LAP3, SNRNP70, TAP2, DNAJC10, TMEM243, DAZAP2, SRSF10, JAK1, ARPC2, TAL1, ARHGEF12, RHD, SRSF5, MT-ND5, PPTC7, WASF2, BCL2L1, NCBP2, RPL39, UBA5, GPR146, NT5C3A, CCDC88C, SMG1, GUK1, ATF7IP2, TNFRSF17, STRAP, SPCS2, RPL13A, BIRC2, RPLP1, GMPR, ACAP2, RBM25, HSP90B1, SEL1L3, ADD3, RPS6, TTC14, PGLS, EIF2AK1, SIAH2, OGA, LENG8, SFPQ, TRA2A, ADIPOR1, DMTN, RSRP1, PDIA4, NOP58, RBM4, C12orf57, PSMA3, PROS1, BRD2, CORO1A, ITGA4, HELB, TMOD1, PNPLA2, LGALS3, SOD1, SEC61B, HEBP1, HBA1, CDC42SE2, TMEM208, DYNLRB1, CDV3, AUP1, IER2, TMEM258, ROCK1, RPS9, UQCR11, ATM, RPL26, GSPT1, TNS1, TCF7, BTG1, IDH3B, UROD, ANTKMT, GUCD1, MT-CYB, CD68, AKAP9, BIRC6, GABARAPL2, MICOS13, BANK1, PPA1, MTURN, DNAJC3, RPS3A, YBX1, SYNCRIP, CCNDBP1, PTMS, FTH1, RESF1, RBM38, EEF1A1, PIGC, YME1L1, GLUL, ITGA2B, STRADB, CD69, ANKRD13A, CYCS, ICAM3, CDKN2D, TAGLN2, UTRN, CCDC12, HMGB1, ZNF644, TSHZ2, IFI35, DDX46, IRF7, SAMD14, EEF1D, CCR7, PPP1R12A, UBB, SRSF2, SNX3, CUTA, ODF2L, TCIRG1, HM13, DCAF12, VCL, MRPL20, STK11, LRPAP1, RPS8, DNM1L, SELENOK, S100A4, FUS, ARF1, SEL1L, RNASET2, RGS10, CD74, APPL1, SUB1, LSP1, GPX4, RPS15A, CD38, OSBP2, OAZ2, RPS27, GLRX5, BPGM, RPS7, AP2A1, RPS13, TUT4, FAM117A, DPM2, EID1, RPL8, VCP, HNRNPH1, DDX39B, CYLD, SPARC, TRABD, HLA-C, TNFRSF14, RPS4X, PPHLN1, MT-CO3, ARHGEF1, UBE2F, RHOC, LYL1, PHC3, ZYX, CD47, APOL6, TGFBR2, RANBP10, RORA, ENTPD1, RPL7A, CCL5, NUDT4, BAX, FECH, SRRM2, STAT1, TMEM259, CA2, ZNF101, RBM39, HERPUD1, FNDC3A, SON, HLA-B, RHOH, SRSF3, TRAF3IP3, MARCHF8, ACTN1, SLC25A37, RIF1, PRDM2, EIF1B, GSTK1, KANSL1, MARCHF2, MDM4, HECTD1, ASCC3, CLU, SSR1, JCHAIN, F13A1, ALG5, AKAP13, MED25, UBXN6, VPS13C, SRSF7, SKP1, FAM133B, MPIG6B, NRGN, IFITM3, HLA-DMA, ASCC2, BAZ1A, SEC13, LUC7L3, MYCBP2, ISG20, SPPL2A, ZNF207, EPB41, KLF6, RXRA, NUCLEOLIN, THEMIS2, RPL6, YBX3, RPL18, CELF2, XRN2, RPL23A, MIER1, PARVB, OSTC, RPS23, MBOAT2, PDIA6, MT-ATP8, TCF4, CYBA, FOXO3, USP48, POU2F2, SF3B2, HLA-E, RBM6, HSP90AA1, FNBP4, RASGRP3, MT-ATP6, RPS14, ACTB, IFI27, CD320, GYPB, HSPA4, C6orf62, PCSK7, PLAC8, EIF5, ZBTB20, UBXN4, MT-ND2, PRRC2C, BBOF1, CYSTM1, BCLAF1, GON4L, PDLIM1, UCP2, RPL34, PDK1, GBP2, MZB1, FGFR1OP2, UBE2I, ACAP1, TNRC6B, ATRX, PNN, IGF2BP2, PEBP1, SLC38A10, G3BP2, CD27, SMIM1, MGAT4A, PRDX2, UBALD2, ISG15, NSA2, CAT, GRINA, CNOT2, KLF2, RPL10, ZFP36, DYNLT1, TMEM40, SMARCC1, DTNBP1, MT-ND1, HSPA5, VIM, KRT1, DDX24, DDX3X, CD79A, RGS18, PPBP, RPN2, RBBP6, CHD2, MAN1A2, RPL28, GYPA, GRB2, RPL41, DNAJC7, RBX1, BEX3, EPC1, PRDX5, GHITM, ATP6V1D, RPSA, RPS18, ITPR2, ISCA1, ITGB2, MAP3K2, LCP1, RPL37, TENT5C, PRPF38B, GPBP1, CYTIP, POLR3E, JUN, HLA-F, CUL4A, ANK1, STMP1, TM9SF2, CSNK2A1, GNG7, MRPS12, PCGF5, ARGLU1, TRIM22, UPF2, CAVIN2, ARPC1B, RBM22, STOM, DENND1B, DAP, TPM1, TP53INP1, FBXO9, SET, EPB42, BCL2, TRAK2, PSMA5, TMEM160, CTSW, ISCU, SERF2, PHIP, PRDX1, CLPTM1L, HMBS, GATA1, MT-ND4, ADAM19, DCUN1D1, USP16, H3-3B, LDHA, HPSE, CLEC2D, VPS28, RPL23, CD164, PA2G4, TOR3A, SARAF, CA1, ANXA2, GMFG, TPR, LARP1, BAZ2A, CTNNAL1, ARL4C, RPL13, OPTN, HNRNPDL, YWHAZ, SNRPA1, PSMB10, SLC14A1, AHSP, CD9, PLCG2, TLE5, NINJ2, PRDX6, NFKBIA, PABPC1, RPL35, KLF1, EIF2AK2, TIMP1, STT3B, SRSF4, DNAJB2, ZNF292, PTGS1, JAZF1, TRIM44, HLA-DRB1, GNAS, IKZF1, EMC3, MARK3, PPM1K, LIMD2, TAP1, CREBRF, RPL9, RPS21, SH3BGRL, YOD1, GNL3, NDUFAF3, HLA-A, R3HDM4, MT-ND4L, SELENOS, CHPT1, S100A6, RNF149, KMT2A, SUMO2, C19orf33, OAZ1, RPL19, UBA52, DERL3, ADAR, PSME1, MBD4, CUL3, GOLGB1, MCL1, PIP4K2A, PDCD4, TMEM87A, RPL10A, CALM1, SRP19, FIS1, GSN, ARID1B, TLN1, FOXP1, POLR1D, RPL7, RPL27A, PSMF1, TMEM156, GOLGA4, PTPRC, RPLP0, TXNIP, TNFAIP8, PRPF40A, STAT3, COX19, CMAS, FKBP2, ANKRD44, HLA-DQA2, PARP14, IFRD1, COX6B1
